Paper: PMC3514038
Source: Rummagene, which extracts columns of genes from supplementary tables. Genes are given as human symbols even where the study used another organism, and not in the table's order.

Column: JCB_201205070.nxml--Subfamily
Caption: in neurons, including both of the prominent splice variants of KIF1B (Materials and methods; **Table 1**)  Kinesin tail constructsKIF5CKIF17KIF1AGFP-KIF1AKIF1BαKIF1BβKIF13AKIF13BKIF21B
Genes (6): KIF13A KIF13B KIF17 KIF1A KIF21B KIF5C
